Gene lists read by software from the paper's tables and supplementary files (Rummagene). Names were converted to human gene symbols, whatever the organism studied; row order is not kept.

Genes (30): ACVR1B AMER1 APC ARID1A ARID2 ATM ATRX AXIN1 B2M BAP1 BCOR BRCA1 BRCA2 CASP8 CDC73 CDKN2A CDKN2C CEBPA CIC CREBBP CYLD DAXX FBXW7 FUBP1 HNF1A KDM5C MAP2K4 MAP3K1 MEN1 MLH1
Column: oncotarget-10-352.nxml--Gene_Symbol
Caption: In FR-resistant clones, 3**6**  Driver genes affected by SF3B1 mutationsDLD/FR1NCOA3NCOR1NOTCH1PDGFRAPIK3R1PRDM1PTCH1RETRNF43RUNX1SETBP1SKP2SMOSOCS1STAG2TNFAIP3TSC1WT1

Genes (18): NCOA3 NCOR1 NOTCH1 PDGFRA PIK3R1 PRDM1 PTCH1 RET RNF43 RUNX1 SETBP1 SKP2 SMO SOCS1 STAG2 TNFAIP3 TSC1 WT1
Column: oncotarget-10-352.nxml--Unnamed_5
Caption: In FR-resistant clones, 3**6**  Driver genes affected by SF3B1 mutationsDLD/FR1NCOA3NCOR1NOTCH1PDGFRAPIK3R1PRDM1PTCH1RETRNF43RUNX1SETBP1SKP2SMOSOCS1STAG2TNFAIP3TSC1WT1

Genes (18): ABL1 ARID1B B2M BCL2 CDH1 CDKN2A CSF1R DNMT3A ERBB2 FGFR2 FGFR3 GATA2 GNAS HNF1A IDH1 KDM6A KLF4 MYC
Column: oncotarget-10-352.nxml--Gene_symbol
Caption: In FR-resistant clones, 3**6**  Driver genes affected by SF3B1 mutationsDLD/FR1NCOA3NCOR1NOTCH1PDGFRAPIK3R1PRDM1PTCH1RETRNF43RUNX1SETBP1SKP2SMOSOCS1STAG2TNFAIP3TSC1WT1

Paper: PMC6349454
